Source: Rummagene, which extracts columns of genes from supplementary tables. Genes are given as human symbols even where the study used another organism, and not in the table's order.

Genes (20): ANKRA2, ASCL2, CXXC1, DNMT3L, EHMT2, FOXA2, GABPB1, HDAC5, KMT2C, L3MBTL2, MNT, RBM14, SNAPC4, SRA1, TAF6L, TFAP4, TSC22D3, UBTF, USF2, ZNF35
Column: scrt192.nxml--Gene_symbol
Caption: was carried out and 223 significantly differentially expressed, unique probe sets were identified (Figure **1**)  Differentially expressed human embryonic stem cell–endothelial cell day 2 transcription factor-encoding genesANKRA2ASCL2CXXC1DNMT3LEHMT2FOXA2GABPB1HDAC5L3MBTL2MLL3MNTRAX2 (human)RBM14RFX1 (includes EG:100038773)SNAPC4SRA1TAF6LTFAP4TSC22D3UBTFUSF2ZNF35

Genes (160): ACAD11, ADAT3, ADM5, AHR, AK2, AKTIP, ALDH16A1, AMER1, AMH, ANKRA2, ARMC6, ASCC3, ASCL2, ATP5MK, ATXN7L3B, BASP1, CDK5R1, CFAP410, CFDP1, CNPY3, COA3, COIL, CRYBB1, CRYZL1, CTNNA1, CXXC1, CYP2U1, DDIT4, DEPDC1, DHX34, DHX37, DNAJB12, DNMT3L, DYNC2I1, DYNLT1, EHMT2, EIF3G, EIF4EBP3, ELAPOR2, ELP3, EPB41L4B, ESRRA, ETFA, EXOC7, FBXO22, FBXW5, FIBP, FOXA2, FZD6, GABPB1, GABRE, GAGE5, GET1, GHRL, GIGYF2, GNPAT, GRAMD1A, GRWD1, GUSB, HDAC5, HERC2, HSD17B14, HYDIN, HYKK, IGSF9, IQSEC2, JMJD4, KDM4D, KITLG, KMT2C, KRI1, KSR1, L3MBTL2, LATS1, LRRTM1, MBNL3, MBTD1, MBTPS2, MEA1, MED10, MED28, METTL13, MLST8, MNT, MOBP, MSTO1, MTMR14, MYO6, N4BP2, NAA40, NCALD, NLE1, NRBP1, NSD3, NUP214, OGT, OR13C9, OTUB1, PCDHB9, PDP2, PIP5K1B, POFUT1, POLR1C, POLR3H, PPP2R1B, PRCC, PRKAR2B, PRKCSH, PRMT5, PSEN1, PSME3, PTP4A2, PYM1, RABL2B, RABL6, RAD51D, RBM14, RIPK2, RPE, RPUSD4, RRS1, SETDB1, SF3B3, SFXN4, SGCE, SLC22A23, SLC25A51, SLC2A10, SLC4A8, SNAPC4, SNPH, SPAG9, SRA1, SRM, STAR, STARD10, STK36, TAF6L, TBCD, TELO2, TFAP4, TMEM151B, TMEM198, TMEM203, TMEM208, TMEM235, TOMM22, TRAPPC2L, TTLL12, TWSG1, UBTF, UCHL5, UFM1, USF2, WDR74, ZDHHC16, ZDHHC22, ZNF35, ZNF362, ZNF473
Column: scrt192-S4.xls-Sheet1-Symbol
Caption: Pathway Analysis software revealed that these probe sets correspond to 178 genes (Additional file **4**)  Additional file 4A table presenting the differentially expressed genes identified on Ingenuity Pathway Analysis software of Partek® Genomics Suite™ hESC–EC day 2 microarray data. Within the hESC–EC day 2 specific dataset, Ingenuity Pathway Analysis software identified 178 genes as being differentially expressed (P ≤0.05)  Click here for file

Paper: PMC3706826
